Source: Rummagene, which extracts columns of genes from supplementary tables. Genes are given as human symbols even where the study used another organism, and not in the table's order.

Genes (7): C6 C4A C9 C7 C3 C5 C2
Column: pone.0245713.s004.docx-0-Control_No
Caption: kg (median = 8 kg). Population demographic data of control dogs are shown in **S2 Table**  Epidemiologic data of 9 healthy dogs.M: male, F: female, Fs: female spayed, GSD: German Shepherd Dog.(DOCX)  Click here for additional data file

Paper: PMC7817028
